Paper: PMC10331757
Gene lists read by software from the paper's tables and supplementary files (Rummagene). Names were converted to human gene symbols, whatever the organism studied; row order is not kept.

Column: jgo-14-03-1392-supplementary.pdf-10-m7G-related_genes; jgo-14-03-1392-supplementary.pdf-14-NCBP2; jgo-14-03-1392-supplementary.pdf-16-CYFIP1; jgo-14-03-1392-supplementary.pdf-34-NCBP2
Genes (7): AGO2, CYFIP1, GEMIN5, LARP1, NCBP1, NCBP2, NCBP3

Column: jgo-14-03-1392-supplementary.pdf-11-NCBP2; jgo-14-03-1392-supplementary.pdf-29-GEMIN5
Genes (7): AGO2, CYFIP1, EIF4E2, GEMIN5, NCBP1, NCBP2, NCBP3

Column: jgo-14-03-1392-supplementary.pdf-12-NCBP2; jgo-14-03-1392-supplementary.pdf-13-AGO2; jgo-14-03-1392-supplementary.pdf-15-EIF4E2; jgo-14-03-1392-supplementary.pdf-17-NCBP3; jgo-14-03-1392-supplementary.pdf-18-NCBP2; and 10 more
Genes (8): AGO2, CYFIP1, EIF4E2, GEMIN5, LARP1, NCBP1, NCBP2, NCBP3

Column: jgo-14-03-1392-supplementary.pdf-21-NCBP1
Genes (8): AGO2, CYFIP1, EIF4E2, EIF4E3, GEMIN5, LARP1, NCBP2, NCBP3

Column: jgo-14-03-1392-supplementary.pdf-27-NCBP1; jgo-14-03-1392-supplementary.pdf-33-NCBP2
Genes (7): CYFIP1, EIF4E2, GEMIN5, LARP1, NCBP1, NCBP2, NCBP3

Column: jgo-14-03-1392-supplementary.pdf-28-NCBP2
Genes (8): AGO2, CYFIP1, EIF4E2, EIF4E3, GEMIN5, NCBP1, NCBP2, NCBP3
